Paper: PMC3532323
Gene lists read by software from the paper's tables and supplementary files (Rummagene). Names were converted to human gene symbols, whatever the organism studied; row order is not kept.

Column: 1471-2105-13-112-S3.xls-GenesPval-Top_30_significant_Gene_and_their_p-values_for_each_sub_component
Caption: Top_GOTerms.xls shows the top 10 significant GO terms for each component while Additional file **3**  Additional file 3Table S3. Top_Genes.xls. Contains lists of Top 30 significant Genes in each subcomponent  Click here for file
Genes (58): ARRB1 ASNS BIRC3 CALU CDC25B CDKN1A CEBPB CLDN7 CXCL2 CXCL8 CYP1B1 DDIT3 DDIT4 DNAJB9 ELN GADD45A GSR HCLS1 HERPUD1 HSPA5 ICAM1 ID2 IER3 IKBKE IL6 INSIG1 LDLR LIF MAFF MAP2K4 MAP2K6 MAPKAPK5 NCF2 NFIL3 NFKBIA NRAS PALMD PKIA PLA2G12A PLA2G1B PLAU PPP1R15A PTGS2 PTX3 SLC2A3 STK17B STK4 TGFB1 TGFB2 TGFBR2 TMEM45A TNFAIP3 TNFRSF11A TNIP1 TPM1 TRAM2 TRIB3 WIPI1

Column: 1471-2105-13-112-S3.xls-GenesPval-Unnamed_2
Genes (59): ADNP ANAPC10 ARID5B ARMC1 ASPM ATF7IP ATP11B AURKA BAG2 BAZ2B CCNE2 CHD1 CLPX DTL DUSP11 FADD FMR1 GCAT HSPBP1 IFI30 IRS1 ITGAV JMJD1C KIF11 KLF10 MAP4K3 MGLL MINPP1 NCK1 NGDN NMB NUP153 PAQR3 PIK3C2A PJA2 PKN2 PRMT3 RB1 RCHY1 REV3L RRN3 RSBN1 SACS SCAF8 SEC23A SLC38A2 SLC6A8 SMAD4 STAM STXBP3 TAF4 TCF12 TFAP2C TMEM135 TSPYL5 UFM1 USP46 WAPL ZNF217

Column: 1471-2105-13-112-S3.xls-GenesPval-Unnamed_4
Genes (50): ACLY ACTB AHCY ALDH7A1 ANTXR1 ANXA5 ASPH ATP6V0D1 ATP6V1B2 B2M CDC37 CXCL3 CYB5B CYP1B1 DGAT1 DLAT DLD FTL GADD45A GLUD1 GPI HADH HPGD HSP90AB1 ID2 IDH3B IGFBP2 IGFBP3 ILF2 ME2 MGST3 MICAL2 MYB NDUFA10 NNT P4HB PAFAH1B1 PCNA PDAP1 PGD PGK1 PRMT1 RHOC RPE SDHB SDHD SHMT1 SNX2 SUCLA2 TUSC3

Column: 1471-2105-13-112-S3.xls-GenesPval-Unnamed_6
Genes (57): ACTB ADGRE2 ANXA2 ARHGEF10 ASNS AXL BIRC2 BIRC5 BTG1 CD38 CLDN3 CTSB CTSG DHODH DLX2 DUSP1 EHBP1L1 EPB41L3 EXOSC7 F12 FGF2 FSCN1 FYN GCLM HLA-DRA IL10RA ITGAV LOXL1 MAP2K6 MAPK12 MAPK6 MGAT4B MICAL2 MIPEP MNAT1 MT2A NCF2 NNMT NR2F2 NT5DC2 NT5E PDE4B PLD3 PRKCD PTPRC RAB31 RIGI RNASE6 RND3 RPS6KA4 SLC29A2 SLC6A8 TGFB1 TIMP1 TPM4 TRIM22 WDR46

Column: 1471-2105-13-112-S3.xls-GenesPval-Unnamed_8
Genes (54): ABHD14A ACTB ALDH18A1 ALG3 APRT ASNS BMAL1 BUD23 CAD DNAJB12 DPM2 DTL EMG1 ERBB3 GJA1 HSPA5 IFRD2 IMP4 KDELR1 LOXL1 LSM4 MARCKS MCM4 MRPL12 MRPL23 MRPL4 NDRG1 NFKB2 NR1H2 NUCB1 OGFR P4HB PFN1 PHB1 POLR2E PRMT1 PYCR1 RANGAP1 RPL11 SERPINH1 SLC1A5 SLC3A2 SMCHD1 SRM STX5 TRPS1 TUBA4A UBE2G2 UBE2M UBE2N UBTF UCK2 WDR74 ZNF692

Column: 1471-2105-13-112-S3.xls-GenesPval-Unnamed_10
Genes (57): ADM AHNAK AMPD3 ASXL1 BCAT1 BLTP2 BRD8 CCND1 CCR2 CDC37 CFLAR CSNK1A1 CSNK2A1 CXCL2 DPM2 DUSP1 DUSP4 EHHADH EPHA4 FBXL2 FOS GALNT7 GOSR1 GPC4 GPRC5C GSR HOXB6 HSP90AB1 IER3 IL1B JUN KPNA4 LHX2 MYC NFE2 NFKBIA NFYC NR4A2 PIK3CG PLCXD1 PPIF PSEN1 PTGS2 PTP4A1 RGS19 SDF2 SH3BP4 SOS2 SP1 STAT5B STIP1 STK39 STXBP1 SYK TRAM1 USP10 WT1

Column: 1471-2105-13-112-S3.xls-GenesPval-Unnamed_12
Genes (53): ADRA1D ALG6 AP3S2 ATP7B ATXN1 BET1 BMPR1B CCKAR CCL21 CDK9 CKM CXCL13 DDX52 DHDDS DTX4 ERCC8 FASTKD4 FLT3LG GABRA3 GLRA2 GPR3 GPR63 GRM8 HYOU1 IFT38 IL3 KRT14 KRT81 LAMB4 MAN1B1 MAP2K3 MYH3 NMUR1 PCYT2 PDX1 PIGB PLCE1 PRKACG PRKX RGS16 RSAD1 SGCA SLC29A1 SLC37A4 SRGAP2 SUOX SYNPO2L TBC1D2B THOP1 TNNT2 TRIB2 TSPOAP1 UBR2

Column: 1471-2105-13-112-S3.xls-GenesPval-Unnamed_14
Genes (58): ACTN1 AKT1 BRD4 CBLB CCNT2 CD14 CDK4 CEBPB CLCN3 CRYM CSK E2F1 E2F3 EFNA1 EXTL2 FLOT1 FOS FOSB GYS1 H2AC8 HEXIM1 HK2 HRAS ID2 IDH1 IL10RA IRS2 ITPKA ITPKB JAK2 JUN MAP3K4 MEF2A MKNK2 MRPL58 MYBL2 MYC NFKBIA NFKBIL1 NXF1 PCK1 PDE4B PER1 PFKP PPIF PPP1R3D PRKAR1A PRKCD PRKX RASSF1 RHOB SH2B2 SMARCD2 SOS1 SYT1 TGFB2 TNFRSF1A TSC1

Column: 1471-2105-13-112-S3.xls-GenesPval-Unnamed_16
Genes (55): ANGPTL4 ANP32B ARID5B ARL4C ASPM ATP1A1 ATP1B1 BCL6 BDH1 CCNB2 CDCA3 CDKN1A CEBPB DNAJC12 DUSP1 ECT2 EN2 FUBP1 FZD5 G0S2 GABARAPL1 GADD45A GOLGB1 H2BC5 HMGN3 IVNS1ABP JAG1 KIF11 KIF14 KIF2C KLF4 LMNB2 LRP8 MDK MT2A MYC MYO10 NAMPT NFIL3 NR2F1 NUAK1 PODXL PPAT PTPRO PUM1 RCL1 RRS1 SLC16A1 SLC25A20 SLC39A14 STC2 SYNCRIP TM7SF2 UCP2 UNG

Column: 1471-2105-13-112-S3.xls-GenesPval-Unnamed_18
Genes (55): AIM2 ASPM ATP2A2 BBC3 BTG2 CDKN1A CELF2 CENPE CENPF CLTCL1 CTDSP2 CX3CR1 DKK2 EGR1 EGR2 EGR3 EPAS1 FOSB GADD45A GLUL HELLS HMMR IL1R1 ISG20 KIF11 KIF14 KIF20A LHFPL2 LIF MDM2 MSH2 MT2A MYB MYO10 NCAPH NEK2 NHLH2 NR4A1 PLIN2 PLK1 PLK3 PMAIP1 PRKAR2B PTGS1 PTPN12 PTPRO RASA1 RGS2 SLC29A1 SOS1 TNFRSF1B TTK TTLL5 UNG ZNF7
